Gene lists read by software from the paper's tables and supplementary files (Rummagene). Names were converted to human gene symbols, whatever the organism studied; row order is not kept.

Genes (7): GID8 MAEA MKLN1 RANBP9 UBE2H WDR26 YPEL5
Column: 41467_2024_53637_MOESM5_ESM.xlsx-Mouse-Gene_target

Paper: PMC11522665
